Gene lists read by software from the paper's tables and supplementary files (Rummagene). Names were converted to human gene symbols, whatever the organism studied; row order is not kept.

Genes (855): IFI44L S100A4 BRCA1 FXYD6 FRMD8 PHACTR2 CNGA1 RRP8 STX19 ALDH1B1 SLC35F6 SQLE UBAC2 DTX3L CLDN1 ATPAF1 DYNLRB1 ELF3 ZNF584 KSR1 TTK ACSF3 MOCOS NPHP1 CKAP2L SLC17A5 COIL STING1 PYROXD2 BBS2 SLC39A4 ZFP36L2 MRPL2 TM7SF2 DNAH10 LRP10 HMGCL FIGNL1 GPER1 DDX56 GFOD1 PIK3CB UGCG RTN3 RHBDL2 DOK7 HPRT1 ARMC2 COMT SERINC5 PLOD2 CYSTM1 FAM171A1 PSD4 EZR BPGM OSGEPL1 AMFR CCNB2 GK5 TSEN54 KRCC1 ZNF605 SLC16A3 BUB1B LNX1 USP54 NFKBIL1 CYP51A1 GAR1 WDR81 LOXL2 DEPDC1B PLPP3 SH3TC2 TMBIM1 FKBP1A MISO1 PECR PLIN2 POU2AF2 EFHD2 ETFB EGLN3 NUF2 DBN1 AP1S3 BUB1 SLC6A12 ABHD18 KLHL11 FUNDC1 FHAD1 HEBP1 KYAT1 CCDC91 NOP9 TTLL4 CCNA2 CENPA ARHGAP8 SETD4 NPHP4 ANGPTL6 EPHX2 RAB39A MET ERO1A NDRG3 RIPPLY3 PLOD1 NRP1 PPP1R36 GRB7 POLR1G TRAPPC6A ACAT2 PLK3 RUSC2 NENF STAP2 EEIG2 POLR3A KIF22 TMX3 SLC10A6 RCAN1 ARL4A MEST PKP4 SPATS2L SLC35E1 MTMR3 ZNF292 HPN NUCB2 ZNF697 ZNF350 RBM3 SNX30 EIF2AK2 MLH1 RFC2 PRC1 KREMEN1 EGLN1 ABCB10 IDH2 CCDC80 DHX35 GLS TMEM171 DNAJB1 TNFSF10 KRT5 KRT25 TUBB4A ATP1A1 AMD1 INPP5E DSC3 TOP2A ANXA2 TRMT6 CLCN4 CDCA8 GABRR2 OSGIN2 SEL1L3 SLC41A3 SLCO1A2 PRSS23 ZNF790 EFNB2 NAA25 MEGF11 VIPR2 TBC1D1 ANO1 USP25 PODXL TGFB1 RRAS MTFR2 FAM114A2 NCAPG ISG20L2 CYP4B1 EIF2AK3 NXN RRBP1 BST1 CYP17A1 HK2 CD9 KIF14 ITGB6 SMAD1 MIS18BP1 HMGB2 XPNPEP1 ACSF2 THBD NEDD4L PLPP1 ZNF264 SPAG6 CDH3 SPSB2 TRA2A DHX32 HSPH1 KLC2 BPNT1 HSD17B12 CRYL1 DGAT2 LRRN4CL ZNF382 FHIP1B DOCK9 LOX CLCF1 FREM2 FLCN PLPPR2 TEX2 PACSIN2 XK KNL1 ZFP2 CISH RASAL1 LPIN3 PSMD11 RGL2 SC5D IQCJ-SCHIP1 USP46 FRMD4B CYTIP FURIN CIDEC R3HCC1 BAIAP3 FBXO5 CPM NDUFV2 TRAK2 UNC119 AOPEP RHOD FSTL4 POLD1 KTN1 MRC2 JPT1 EPHB3 PIR RETREG1 ACTR6 COX10 ARSB DAPK3 KNSTRN NPEPL1 AKR1B1 HS3ST1 GPRC5A ENC1 FILIP1L RIOX1 FZD3 ATP11C SIRT5 TNFRSF11A MZT1 SMIM26 AIFM2 AMMECR1 WSB1 DLC1 TMCC2 GSTCD ISYNA1 MANSC1 GTF3C6 KCNAB2 CASP3 SMIM8 DLAT SPC24 PRAG1 EXT2 STON2 ZNF383 ADORA2A USO1 GPSM3 GALNT10 CRELD2 FZD5 MT2A PGBD1 F3 LY6D KIF21A GPLD1 GRAMD2B FASTKD3 PM20D2 NUDT19 KIF11 CADM2 KMT2D SEC13 LNPK RARG SHCBP1 DHX33 ACER2 INSYN1 ANXA3 DHRS3 ST3GAL5 RANBP3L STK39 IL1RAP TMEM40 THY1 FABP3 NKTR CCDC50 PC PLCD3 EXD3 AGFG2 CAMSAP2 TMEM219 SIL1 MAN2A1 ZNF234 PCYT2 NQO1 STARD9 RNF111 GOLM1 MGAT5 ELOVL5 GLUL CEACAM16 PLA2G3 BCAT1 EPB41L1 NAPRT MTIF2 SLC11A1 KANK3 KRT80 ANXA5 DDHD1 TAF13 SLC6A6 ARRDC3 GPC1 MYBL2 NPC1 MND1 C5orf15 RBM15B C2orf72 RAPGEF5 FAH IGHMBP2 MYORG GINS4 APMAP CIB1 TBX2 TMED7 NBR1 ZNF395 ZC3HAV1 RDH11 ME1 AMPD3 FTSJ3 ITIH2 TENT5A PWWP3B ACADM IL22RA1 PRTFDC1 KDM2B CALU PTHLH TACC3 PRR11 FANCI GKAP1 HSP90B1 ZNF45 ZMAT3 AGO3 SRPX2 SMG5 STARD7 PRICKLE1 PJA1 HJURP ETFA SATB2 NUSAP1 ACLY FIS1 TPX2 TEAD2 STARD10 QTRT1 PRR5 ZNF664 NKX3-1 AURKA PRDM4 NR1H4 IGDCC3 UBE2L6 ITFG1 HPF1 PAAF1 ANAPC4 SEMA5A IGFBP4 HSD17B8 BMX KCNJ15 CAT EBF4 DDX42 SMCHD1 STARD3NL KIF24 SYNE3 FBXO11 CEP20 ARPC2 RGS3 CENPE BTBD19 FRK ACACB DPP9 NSMCE1 MAPRE2 GTSE1 TIMM8B SEMA4B TTYH2 IQGAP3 WWC1 RNASEL RIN2 ENO3 TMOD3 GLP2R THBS1 LRCH4 AKAP12 SLC26A6 NUP93 MAN1A1 CEMIP CDH26 CC2D2A ZFR PLK1 NR2F6 FAT4 PCNX2 AMOTL2 KIF18A BCL7A GSTA4 POLR3D TMEM65 DSTN CHST10 TMCC1 INPP5J ARHGAP21 ALDH5A1 SGSM3 GPR19 KIF23 DMXL2 CDKN3 LAMC2 KAT8 S100A5 ZNF260 XIRP2 TPD52L1 MYC CCDC148 NEMP1 LAMA3 NOP58 SGO2 SEC11A CACNB1 CSNK1G2 TFDP2 RHOV LPCAT3 CAMLG PDPN LTBP1 COL22A1 USP44 SORBS2 PRR15L GPRC5B KIAA1671 ITGB3 NDC80 SMIM20 PTCH1 PLA2G4A ZNF365 ARG2 MT1X POGK MEX3C MREG CLIP4 RHBDD2 REXO1 MT1E SPC25 RPS6KA2 KNTC1 SPHK2 SLC19A1 PPP1R1B CDC42SE2 MICAL1 UBB LSS SESTD1 ZNF283 CIPC COA7 KASH5 RILPL2 SUCLG2 GRIK5 FAM13A ATRAID MARCHF6 ADGRF4 KIF2C ISG15 SREBF1 GPA33 JAGN1 BRD1 LTBP3 INSIG1 CDK5RAP3 IVD GGTA1 IDH1 TMEM38B ADM OSBPL11 UBE2C CCNY ZNF146 PARP14 THNSL1 AK7 RHOU CSF1 SCAND3 ATP1B1 HMGB3 KLHL23 APH1A ZNF329 MARCHF10 PER1 SDCBP2 TIMM8A PADI1 CCL24 SYTL2 MLF2 HTRA1 RELL1 MLLT3 HGH1 ATP1B3 ZNHIT6 DAD1 SMAD9 P4HA3 TM4SF1 CDC37L1 GALNT12 SFXN2 HLTF PLCD1 PPM1H MKLN1 PRKCE LGR6 DECR1 HOMER2 ALDH9A1 TMPO PPIL2 HMGXB3 HELZ2 LRRC34 MGAT3 GCA ACBD4 PDGFRA MAPK14 ITGA2 CCDC141 NAV1 SCAMP5 RBPMS ZNF282 BOD1L1 QTRT2 VEGFA LRCH1 CORO1C COL6A1 PNP SLC35D1 CLEC16A TFCP2L1 ALAS1 DPYSL3 FDFT1 TMEM134 B3GLCT EXT1 NPTX2 MCTS1 YBX1 ZNF235 VILL SLC44A1 NTNG2 CLDN34 CCNB3 SLC5A3 WNT7B RARRES1 FAM135B MFN1 SHROOM1 SPRYD3 PGAM1 RUBCN CDC25C LXN PFKL TMEM74 FAT1 CRYAB PAQR5 AQP1 HSF2 MRPL1 TROAP NF1 PIGS NTHL1 EDIL3 NAV3 F2R TRIB1 CCND2 BFSP1 AKT1 MYCBPAP HMMR PIH1D2 HIP1 ZDHHC12 NDRG1 SERPINE2 DUT SYNE1 USP42 U2AF1 JRKL NCCRP1 XKR8 PTPN3 STBD1 DUSP7 EIF3E DLGAP5 EIF4EBP1 EDEM3 TESPA1 PIP5K1B LRIG1 PARP9 CA14 RAB32 FBXO38 WDR46 DHCR7 LPIN1 DPH3 EDEM1 STK17A C17orf58 DUSP4 HEXIM1 TPMT SKA2 TIE1 EXOSC10 RAB10 RARRES2 STARD3 LMBRD1 MAPKBP1 SYT12 TST SLC35A3 OXR1 GPR39 MFN2 SLC12A7 QSOX1 UPB1 ABCC1 ANO4 MMD PRSS35 KIF20A MLST8 TMEM187 LIFR CALHM1 DEPDC1 MRPS6 EPB41L4B FHOD3 CLCN3 SPAG5 ABL2 MAP7 GGT6 CSMD3 TKT NLK TSPAN17 UTP3 PTPN4 NYAP1 MAP4K3 SMPD3 EDEM2 TRIM25 ENOSF1 DDX27 H2AZ2 FBXO9 RHEB NPEPPS WDR47 U2SURP RASSF7 ECT2 EML4 BIN1 ATP2C2 ST6GALNAC4 HSPA1L SEPHS1 BAK1 DEDD2 TMEM184B GATA2 CUL7 PLS3 TLCD1 CLIC1 TMEM237 PEX11A TIGAR SEMA3E DKK2 TFIP11 SIRAL2 HM13 ATP11B RORA TRIM35 SAP18 SPACA6 NDUFB3 URGCP MAB21L3 TSPAN9 NRIP1 RAB30 SIPA1 BTG1 DENR EEF2 PPA1 UBE2Q1 HMOX1 ID3 ATXN1 MBOAT1 DDX41 SH3GL3 ISCU KCNMB1 SLC36A4 ANK3 ASPH PDE9A FMNL2 PHETA1 VRK1 EVC2 PDE4D NBEAL2 RBM28 SFN MAP3K8 NCAPH OSBPL7 UGT8 LRFN4 TNS1 RNASE10 ZNF620 USP35 LRRC75A NIPA1 MVD
Column: FEB4-9-1071-s001.xlsx-Regulated_genes-Gene
Caption: in Fig. 4. A complete list of the 989 genes is found in Table **S1**  Table S1. List of genes regulated by Nfat5 in hyperosmotic‐treated MDCK I cells during hyperosmolality. The list includes the genes significantly (P‐adjusted < 0.05) upregulated by hyperosmolality (500 mOsm) compared to the isosmotic (300 mOsm) medium and simultaneously significantly decreased (P‐adjusted < 0.05) by both Nfat5‐siRNA treatments (500 mOsm) compared to the hyperosmotic condition (500 mOsm). The statistical analysis was performed with DESeq2, and the false discovery rate was controlled by the Benjamini–Hochberg–Yekutieli method with a significance level of 0.05. n = 2 passage  Click here for additional data file

Paper: PMC6551498
